Paper: PMC9857713
Source: Rummagene, which extracts columns of genes from supplementary tables. Genes are given as human symbols even where the study used another organism, and not in the table's order.

Column: cimb-45-00029.nxml--Transcription_Factor
Caption: lung cancer and PAH, and the most frequently dysregulated TFs only in lung cancer (**Table 5**)  Gene regulatory networks (GRNs) of the most frequently dysregulated transcription factors (TFs) of the two types of lung cancer: non-small-cell lung cancer (NSCLC) and small-cell lung cancer (SCLC). The number of most frequently dysregulated DEG targets in lung cancer and pulmonary arterial hypertension (LC-PAH) and only in lung cancer (LC) of each most frequently dysregulated transcription factor (TF)TargetsDLX5MNDAKLF2EPAS1ZBTB16NR2F1FOXF1SOX4TCF21HLFHOXC6FOXM1LMO2RFX28
Genes (26): BZW2, DLX5, EPAS1, FOXF1, FOXM1, GPRASP1, HLF, HOXC6, ID4, KLF2, KLF4, LMO2, MEIS1, MNDA, MYBL2, NR2F1, NR4A3, PKNOX2, RFX2, SOX17, SOX4, TAL1, TBX4, TCF21, TFAP2C, ZBTB16

Column: cimb-45-00029.nxml--NSCLC
Genes (18): BZW2, EPAS1, FOXF1, FOXM1, HLF, HOXC6, ID4, KLF2, LMO2, MEIS1, MNDA, PKNOX2, RFX2, SOX4, TAL1, TCF21, TFAP2C, ZBTB16

Column: cimb-45-00029.nxml--Unnamed_3
Genes (16): EPAS1, FOXF1, FOXM1, GPRASP1, HLF, HOXC6, ID4, KLF2, KLF4, LMO2, MEIS1, MNDA, NR4A3, SOX17, TCF21, ZBTB16

Column: cimb-45-00029.nxml--Unnamed_5
Genes (14): EPAS1, FOXF1, FOXM1, HLF, HOXC6, ID4, KLF2, LMO2, MNDA, NR2F1, RFX2, SOX4, TCF21, ZBTB16

Column: cimb-45-00029.nxml--Unnamed_7
Genes (14): DLX5, EPAS1, FOXF1, FOXM1, HLF, HOXC6, KLF2, LMO2, MNDA, NR2F1, RFX2, SOX4, TCF21, ZBTB16
